Gene lists read by software from the paper's tables and supplementary files (Rummagene). Names were converted to human gene symbols, whatever the organism studied; row order is not kept.

Genes (16): AIM2 BCL10 DUSP6 IFIH1 IRF3 LRRK2 NEFL PIAS3 PTPA STING1 TAB2 TCEAL1 TIGAR USP14 VASP ZSCAN21
Column: fnmol-16-1287257.nxml--Target_s

Paper: PMC10728303
